Paper: PMC12800243
Gene lists read by software from the paper's tables and supplementary files (Rummagene). Names were converted to human gene symbols, whatever the organism studied; row order is not kept.

Column: 41698_2025_1216_MOESM1_ESM.pdf-2-Hub-gene
Genes (9): STC2 TSPYL2 DNAJC3 IGFBP1 SPCS3 WIPI1 NOP14 TUBB2A ASNS
